Source: Rummagene, which extracts columns of genes from supplementary tables. Genes are given as human symbols even where the study used another organism, and not in the table's order.

Genes (21): TBL1XR1 NUCLEOLIN POLR3H C12orf57 POLR3G C2 PLAC8 MIEN1 POLR3F C9 C4A C3 C7 BBS9 POLR3E SUPT20H C5 CNOT11 CKLF CD82 C6
Column: pcbi.1012391.s001.pdf-0-ID

Paper: PMC12273922
